Source: Rummagene, which extracts columns of genes from supplementary tables. Genes are given as human symbols even where the study used another organism, and not in the table's order.

Genes (5): DDX39A, HMGA1, HOXC9, NF1, PBX1
Column: fonc-09-01221.nxml--Antigen
Caption: described previously in detail (15). All antibodies used in this study are specified in **Table 1**  Antibodies and positive controls used in this study. N, nuclear staining; C, cytoplasmic stainingDDX39AHMGA1HOXC9NF1PBX1

Paper: PMC6872531
